Source: Rummagene, which extracts columns of genes from supplementary tables. Genes are given as human symbols even where the study used another organism, and not in the table's order.

Genes (12): COQ2 NUP214 CC2D2A MRPL3 CACNA1G MMUT KCNQ2 CPS1 BCS1L ERF CHD4 HNRNPK
Column: MGG3-12-e2354.nxml-TABLE_2-Gene

Paper: PMC10795097
